Source: Rummagene, which extracts columns of genes from supplementary tables. Genes are given as human symbols even where the study used another organism, and not in the table's order.

Genes (120): ALG13 AP1S2 ARFGEF2 ARHGAP31 ARSB ASTN2 ATP6V0A2 B3GALNT2 B3GLCT B4GAT1 BLTP1 BMP4 BRAF CBL CC2D2A CCDC88C CCL2 CCND2 CELSR2 CENPF CEP290 CEP83 COL4A1 CRB2 CREBBP CRPPA CRTAP DAG1 DNAAF4 DNAH5 DNAI1 DOCK8 DPH1 EML1 FANCB FGFR2 FGFR3 FKRP FKTN FLNA FMN2 FOXJ1 FOXP1 FREM1 FUZ FXYD2 GBA1 GLI3 GPSM2 HIRA HRAS HYLS1 IFT172 IGFBP4 KCNG4 KIAA0586 KIF19 KIF7 KRAS L1CAM LAMB1 LAMC1 LARGE1 LRP6 MAF MECP2 MKS1 MPDZ MTM1 MTO1 MTOR NF1 NID1 NLGN4X NOTCH2 NRAS OFD1 P4HB PIK3CA PIK3R2 PLOD2 PMP22 POMGNT1 POMGNT2 POMK POMT1 POMT2 PROC PTCH1 PTEN PTPN11 RAF1 RHPN1 ROBO1 RPS6KA3 RXYLT1 SHH SHOC2 SIL1 SKI SLC12A3 SLC9A6 SMARCC1 SNX10 SOS1 TBC1D7 TBX1 TBX15 TMEM216 TMEM67 TMEM92 TRIM71 TTR USP9X VANGL1 VANGL2 WDR81 ZIC1 ZIC2 ZIC3
Column: fcad004_supplementary_data.docx-0-AKT3
Caption: implicated in hydrocephalus or were part of molecular pathways known to harbour hydrocephalus-causing genes6,8 (**Supplementary Table 1**)  Click here for additional data file

Genes (120): AKT3 ALG13 AP1S2 ARFGEF2 ARHGAP31 ARSB ASTN2 ATP6V0A2 B3GALNT2 B3GLCT B4GAT1 BLTP1 BMP4 BRAF CBL CC2D2A CCDC88C CCL2 CCND2 CELSR2 CENPF CEP290 CEP83 COL4A1 CRB2 CREBBP CRPPA CRTAP DAG1 DNAAF4 DNAH5 DNAI1 DOCK8 DPH1 EML1 FANCB FGFR2 FGFR3 FKRP FKTN FLNA FMN2 FOXJ1 FOXP1 FREM1 FUZ FXYD2 GBA1 GLI3 GPSM2 HIRA HRAS HYLS1 IFT172 IGFBP4 KCNG4 KIAA0586 KIF19 KIF7 KRAS L1CAM LAMB1 LAMC1 LARGE1 LRP6 MAF MECP2 MKS1 MPDZ MTM1 MTO1 MTOR NF1 NID1 NLGN4X NOTCH2 NRAS OFD1 P4HB PIK3CA PIK3R2 PLOD2 PMP22 POMGNT1 POMGNT2 POMK POMT1 POMT2 PROC PTCH1 PTPN11 RAF1 RHPN1 ROBO1 RPS6KA3 RXYLT1 SHH SHOC2 SIL1 SKI SLC12A3 SLC9A6 SMARCC1 SNX10 SOS1 TBC1D7 TBX1 TBX15 TMEM216 TMEM67 TMEM92 TRIM71 TTR USP9X VANGL1 VANGL2 WDR81 ZIC1 ZIC2 ZIC3
Column: fcad004_supplementary_data.docx-1-Symbol
Caption: implicated in hydrocephalus or were part of molecular pathways known to harbour hydrocephalus-causing genes6,8 (**Supplementary Table 1**)  Click here for additional data file

Paper: PMC9866251
